Paper: PMC7039988 (part 5 of 5)
Source: Rummagene, which extracts columns of genes from supplementary tables. Genes are given as human symbols even where the study used another organism, and not in the table's order.

Column: 41598_2020_60127_MOESM2_ESM.xlsx-Supplementary_Table_S3-UCEC
Caption: Supplementary Information 2
Genes (619): ABL1, ABL2, ACTB, ACTG2, ACTR3, ACTR3B, AGAP1, AHNAK, AKAP13, AKT1, ALDOA, ALG2, AMFR, ANAPC2, ANKRD13D, ANKZF1, ANLN, ANXA2, ANXA5, APH1A, APLF, APP, ARAF, ARCN1, ARHGAP1, ARHGAP35, ARHGDIA, ARHGEF1, ARHGEF11, ARHGEF12, ARHGEF2, ARHGEF3, ARPC2, ARPC3, ARPC5, ARPC5L, ARRB1, ASPSCR1, ATM, ATP2B4, ATXN1, ATXN3, BAG1, BAG2, BAG3, BAG4, BARD1, BAZ1A, BCL2, BCL2L2, BID, BMI1, BTRC, BUD31, CALR, CANX, CAPN1, CAPZA2, CASK, CCDC8, CCNA2, CCNB1, CCNB2, CCT2, CCT3, CCT5, CCT7, CDC25C, CDC5L, CDH1, CDK1, CDK2, CDK5, CDKN1A, CDKN2A, CDT1, CEBPA, CEP55, CEP76, CHAF1A, CHD1L, CHMP3, CHORDC1, CIAO1, CIAO2B, CIT, CITED2, CKS2, CLOCK, CLTA, CLTB, CLTC, CLU, CMIP, CNKSR1, CNST, COPA, COPB1, COPB2, COPE, COPG1, COPG2, COPS2, COPS5, COPZ2, CORO1C, COX5A, CREBBP, CSRNP2, CTR9, CUL1, CUL2, CUL3, CUL7, CYC1, DAAM1, DBN1, DDB1, DDB2, DDI2, DDIT4, DDX5, DERL1, DERL2, DHX9, DIAPH1, DLD, DLST, DNAJA1, DNAJB1, DNAJB4, DNAJB6, DPM1, DPM3, DSTN, ECD, EED, EEF1A1, EEF1G, EEF2, EIF2AK2, EIF2AK4, EIF4A2, EIF4A3, EIF4B, EIF4E, EIF4EBP1, EIF4G1, EIF6, ELAVL1, EMD, ENO1, EP300, ERLIN2, EWSR1, EXOC7, EYA2, EZR, FAF1, FAF2, FANCL, FBXW7, FCHSD2, FEN1, FLNA, FLNB, FOS, FUS, GAPDH, GNA11, GNAI2, GNAS, GNB1, GORASP2, GRB2, GSK3B, GSN, GTF3C5, GYS1, H1-2, H2AX, H3C1, H3C14, H3C6, HDAC1, HDAC4, HDAC5, HDAC6, HDGF, HERC3, HERPUD1, HMG20B, HMGA1, HNRNPA1, HNRNPAB, HNRNPD, HNRNPR, HNRNPU, HSD17B10, HSP90AB1, HSP90B1, HSPA4, HSPA5, HSPA8, HSPD1, HTRA2, HTT, HUWE1, IFIT1, IGBP1, IGFBP7, IKBKB, ILF2, ILF3, INSIG2, IQGAP1, ISG15, ISY1, ITCH, JKAMP, JUN, KANK2, KAT2A, KCNE4, KCTD13, KIF18A, KLF2, KPNA7, KRT18, KTN1, LDHA, LDHB, LEO1, LIG1, LIG3, LIG4, LMNA, LMTK2, LRRC1, MACROD1, MAD2L2, MAGED2, MAP3K1, MAPK8, MCL1, MCM2, MDC1, MDM2, MKI67, MLF2, MLH1, MMP14, MMS19, MPRIP, MRPL44, MRPS34, MSH2, MSH6, MSN, MST1R, MTOR, MX1, MYBL2, MYC, MYH9, NAA15, NCAPH, NCK1, NCOA1, NCOA6, NDRG1, NDUFB10, NDUFS3, NDUFS4, NF1, NFKBIA, NGLY1, NONO, NPHP1, NPLOC4, NPM1, NSFL1C, NUB1, NUCLEOLIN, NUP153, OAZ1, OBSL1, ODC1, OPTN, ORC3, ORC4, ORC6, OTULIN, P4HB, PAAF1, PALLD, PARP1, PARPBP, PCBP1, PCNA, PDCD4, PDCL, PDIA3, PDIA6, PEAK1, PFDN1, PFDN2, PFDN5, PFDN6, PGK1, PHB1, PIDD1, PIH1D1, PKM, PKN1, PLA2G4A, PLAA, PLCG1, PLCL2, PLEC, PLEKHG2, PLRG1, PMS2, PNPLA2, POLA1, POLB, POLD1, POLD2, POLD3, POLH, POLR2E, POMP, POU2F1, PPIB, PPM1B, PPP1CA, PPP1CB, PPP1CC, PPP1R10, PPP1R11, PPP1R13B, PPP1R13L, PPP1R15A, PPP1R37, PPP1R3B, PPP1R3D, PPP1R7, PPP1R8, PPP1R9A, PPP1R9B, PPP2CA, PPP3R1, PPT1, PRDX1, PRKDC, PRPF19, PRPF4, PSEN1, PSENEN, PSMA1, PSMA2, PSMA3, PSMA4, PSMA5, PSMA6, PSMA7, PSMB1, PSMB10, PSMB2, PSMB3, PSMB4, PSMB6, PSMB7, PSMB8, PSMB9, PSMC1, PSMC2, PSMC3, PSMC4, PSMC5, PSMC6, PSMD1, PSMD10, PSMD11, PSMD12, PSMD13, PSMD14, PSMD2, PSMD3, PSMD4, PSMD5, PSMD6, PSMD7, PSMD9, PSME1, PSME3, PSMG2, PTBP1, PTK2B, PTPN11, PXN, RAB11FIP2, RAB25, RAD18, RAD21, RAD23A, RAD23B, RAD50, RAF1, RALA, RANBP9, RAP1GDS1, RASSF1, RASSF5, RASSF8, RB1, RBBP8, RBM10, RBM39, RBM5, RCC2, REV1, RFC1, RFC2, RFC3, RFC4, RHBDD1, RHOA, RHPN1, RIF1, RIGI, RNF19A, RNF31, RNF7, ROCK1, RPA1, RPA3, RPAP3, RPL10, RPL10A, RPL11, RPL12, RPL14, RPL17, RPL18, RPL18A, RPL19, RPL21, RPL23, RPL27, RPL28, RPL29, RPL31, RPL32, RPL37A, RPL4, RPL5, RPL6, RPL8, RPL9, RPLP0, RPN2, RPS10, RPS12, RPS15A, RPS16, RPS20, RPS23, RPS26, RPS3, RPS3A, RPS4X, RPS6, RPS9, RPSA, RPTOR, RRAD, RRAS, RRP1B, RTKN, RUVBL1, S100A9, S100B, SCRIB, SERPINB5, SERPINF1, SF3A2, SF3A3, SF3B3, SFPQ, SFRP1, SH2B3, SHC1, SHISA5, SHOC2, SIAH2, SIK2, SIRT6, SKP1, SMAD3, SMARCAD1, SMARCB1, SMURF1, SNCAIP, SNRPA1, SNRPC, SNRPD1, SOD1, SORD, SPAG1, SQSTM1, SRRM2, STAT6, STAU1, STING1, STIP1, STMN1, STOML2, STUB1, SUMO2, SUPT16H, SURF4, SVIL, SVIP, SYNC, SYVN1, TAPBP, TARDBP, TCF3, TDG, TERF2, TERF2IP, TFAP4, TIMP2, TLN1, TMED10, TMED2, TMED3, TMED4, TMED9, TNFRSF21, TOMM34, TOMM40, TONSL, TOX4, TP53BP2, TPI1, TPM2, TRAF2, TRAF4, TRAIP, TRIM25, TRIM28, TRIO, TRPC1, TUBA1B, TUBB, TXN, TXNIP, TXNL1, TXNRD1, TXNRD2, U2AF1, U2AF2, UBA1, UBA7, UBB, UBC, UBE2C, UBE2N, UBE3A, UBE4B, UBL4A, UBQLN1, UBQLN4, UBR4, UBXN1, UBXN10, UBXN2A, UBXN2B, UBXN4, UBXN6, UBXN7, UBXN8, UCHL5, UNC93B1, UQCRB, UQCRC2, UQCRH, UQCRQ, URI1, USP1, USP13, USP14, VBP1, VCP, VCPKMT, VIM, WBP11, WDR12, WDR26, WDR83, WRN, WWP1, WWTR1, XPNPEP3, XRCC1, XRCC5, XRCC6, YAE1, YAP1, YBX1, YOD1, YWHAE, YWHAQ, YWHAZ, ZFAND2B, ZFR, ZFYVE16

Column: 41598_2020_60127_MOESM2_ESM.xlsx-Supplementary_Table_S5-DIP_name
Caption: Supplementary Information 2
Genes (2037): AAMP, AARSD1, ABCC2, ABL1, ABL2, ABLIM1, ABTB1, ACACA, ACLY, ACTB, ACTG1, ACTG2, ACTL6A, ACTN1, ACTR2, ACTR3, ACTR3B, ACVR1B, ADAP1, ADAR, ADISSP, ADRB2, ADRM1, AGAP1, AGAP2, AGXT, AHCY, AHNAK, AHR, AHSA1, AIFM1, AIMP2, AIP, AIRE, AKAP11, AKAP13, AKAP8, AKAP9, AKR1B10, AKT1, AKT1S1, ALDH2, ALDOA, ALG2, ALK, ALYREF, AMER1, AMFR, ANAPC11, ANAPC2, ANAPC5, ANKRD13D, ANKRD40, ANKS1A, ANKZF1, ANLN, ANP32A, ANP32B, ANXA2, ANXA5, ANXA7, AP1B1, AP1G1, AP1M1, AP1S1, AP2A1, AP2A2, AP2B1, AP2M1, AP4E1, APBA2, APBB1, APBB3, APC, APEX1, APH1A, APLF, APLP2, APP, APRT, AR, ARAF, ARAP1, ARCN1, AREG, ARF1, ARFGAP1, ARFGEF1, ARHGAP1, ARHGAP32, ARHGAP35, ARHGDIA, ARHGEF1, ARHGEF11, ARHGEF12, ARHGEF2, ARHGEF3, ARHGEF7, ARL6IP5, ARMC8, ARNT, ARPC1A, ARPC1B, ARPC2, ARPC3, ARPC5, ARPC5L, ARRB1, ASAP1, ASH2L, ASPSCR1, ASS1, ATAD2, ATF2, ATF3, ATF4, ATG16L1, ATM, ATP1A1, ATP1B1, ATP2A2, ATP2B4, ATP6AP1, ATP6AP2, ATP6V1B2, ATP6V1F, ATP6V1H, ATXN1, ATXN10, ATXN2, ATXN3, AUP1, AURKA, AURKB, AXIN1, AZIN1, B2M, BAD, BAG1, BAG2, BAG3, BAG4, BAG6, BAIAP2, BANF1, BAP1, BARD1, BAX, BAZ1A, BBLN, BCAP29, BCAP31, BCAR1, BCAS2, BCL2, BCL2L1, BCL2L11, BCL2L2, BCL3, BCR, BGN, BID, BIN1, BIRC2, BLM, BMAL1, BMI1, BMP2K, BMPR1A, BNIP2, BRAF, BRCA1, BRCA2, BRD7, BRD8, BSG, BST2, BTRC, BUB3, BUD31, C10orf88, C1QBP, C1orf50, CACYBP, CAD, CALCOCO2, CALM1, CALR, CALU, CANX, CAP1, CAPN1, CAPRIN1, CAPZA2, CAPZB, CARD11, CASK, CASP10, CASP8, CAT, CBL, CBLL1, CBR1, CBR3, CBX1, CBX3, CBX5, CBX7, CCAR2, CCDC106, CCDC117, CCDC8, CCDC85B, CCDC90B, CCDC97, CCM2, CCNA2, CCNB1, CCNB2, CCND1, CCND3, CCNDBP1, CCNE1, CCNT1, CCP110, CCT2, CCT3, CCT4, CCT5, CCT6A, CCT6B, CCT7, CCT8, CD2AP, CD2BP2, CD44, CD74, CD9, CDC20, CDC25B, CDC25C, CDC27, CDC34, CDC37, CDC37L1, CDC42, CDC42EP1, CDC42EP2, CDC42EP3, CDC5L, CDC6, CDC7, CDC73, CDCA5, CDH1, CDH3, CDH5, CDH8, CDK1, CDK11A, CDK11B, CDK16, CDK18, CDK2, CDK4, CDK5, CDK5RAP2, CDK5RAP3, CDK7, CDK9, CDKN1A, CDKN1B, CDKN1C, CDKN2A, CDR2, CDT1, CEACAM1, CEACAM8, CEBPA, CEBPB, CENPA, CEP170, CEP55, CEP68, CEP70, CEP76, CETN2, CFL1, CGN, CHAF1A, CHAF1B, CHCHD10, CHD1L, CHD3, CHEK2, CHM, CHML, CHMP2A, CHMP3, CHORDC1, CHP1, CHP2, CHRM3, CHST15, CHTOP, CHUK, CIAO1, CIAO2B, CIDEC, CIRSR, CIT, CITED2, CKS2, CLASP1, CLINT1, CLIP1, CLK1, CLK3, CLNS1A, CLOCK, CLSTN1, CLTA, CLTB, CLTC, CLU, CMIP, CNKSR1, CNNM3, CNNM4, CNST, COIL, COL1A1, COL1A2, COL4A1, COL5A1, COPA, COPB1, COPB2, COPE, COPG1, COPG2, COPS2, COPS5, COPS6, COPZ2, CORO1C, COX4I1, COX5A, COX6B1, CPSF6, CRABP2, CRBN, CREB1, CREB3L1, CREBBP, CRTC2, CRYAB, CS, CSDE1, CSE1L, CSK, CSNK1D, CSNK2A1, CSNK2B, CSRNP2, CSTF2, CTBP1, CTCF, CTNNA1, CTNNB1, CTNNBIP1, CTNNBL1, CTNND1, CTR9, CTSB, CTTN, CUL1, CUL2, CUL3, CUL7, CYB5R3, CYC1, CYLD, DAAM1, DACH1, DACT1, DAD1, DAG1, DAP3, DAPK1, DAXX, DBN1, DCAF11, DCAF7, DCC, DCTN1, DCTN2, DCX, DDB1, DDB2, DDI2, DDIT3, DDIT4, DDOST, DDX1, DDX17, DDX20, DDX21, DDX23, DDX24, DDX27, DDX39B, DDX3X, DDX5, DDX56, DEPTOR, DERL1, DERL2, DFFA, DHDDS, DHFR, DHX15, DHX30, DHX36, DHX58, DHX9, DIAPH1, DIMT1, DKC1, DLD, DLST, DMAP1, DNAAF10, DNAJA1, DNAJA3, DNAJA4, DNAJB1, DNAJB11, DNAJB4, DNAJB6, DNAJC10, DNAJC7, DNM1L, DNMT1, DNMT3A, DOT1L, DPM1, DPM3, DR1, DRAP1, DSC3, DSG2, DSTN, DTL, DTNBP1, DTX3L, DUSP6, DVL1, E2F1, EBNA1BP2, ECD, ECE1, ECH1, ECHS1, ECI2, EDC3, EDEM1, EDEM3, EDF1, EED, EEF1A1, EEF1A2, EEF1D, EEF1G, EEF2, EFNB1, EFTUD2, EGLN1, EGR1, EHF, EHMT2, EIF2AK1, EIF2AK2, EIF2AK3, EIF2AK4, EIF2S1, EIF2S2, EIF2S3, EIF3A, EIF3B, EIF3C, EIF3CL, EIF3D, EIF3E, EIF3F, EIF3G, EIF3H, EIF3I, EIF3J, EIF3K, EIF3L, EIF3M, EIF4A1, EIF4A2, EIF4A3, EIF4B, EIF4E, EIF4EBP1, EIF4G1, EIF4G2, EIF4H, EIF5A, EIF6, ELAVL1, ELF4, EMD, EME1, ENO1, EP300, EP400, EPB41L2, EPC2, EPN1, EPS15, EPS15L1, ERBB2, ERBB3, ERC1, ERG, ERH, ERLEC1, ERLIN2, ERN1, ESR1, EWSR1, EXOC7, EXOSC10, EXOSC2, EYA2, EZH2, EZR, F11R, FADD, FAF1, FAF2, FAM120A, FAM53C, FANCC, FANCD2, FANCL, FAP, FASLG, FAU, FBL, FBP1, FBXO31, FBXO33, FBXO45, FBXO6, FBXO7, FBXO8, FBXW11, FBXW7, FBXW8, FCHO2, FCHSD2, FEN1, FER, FES, FGFR1, FHIT, FHL2, FIP1L1, FIS1, FKBP1A, FKBP4, FKBP5, FKBP6, FKBP8, FKBPL, FLCN, FLNA, FLNB, FLOT1, FLOT2, FN1, FOS, FOSL1, FOSL2, FOXA1, FOXK1, FOXO3, FOXRED2, FRMD6, FRYL, FSCN1, FTH1, FTL, FTSJ3, FUCA1, FURIN, FUS, FZR1, G3BP1, G6PD, GABBR1, GADD45B, GADD45GIP1, GANAB, GAPDH, GAPVD1, GAR1, GAS2L1, GBF1, GCC1, GCH1, GDI1, GDI2, GEM, GEMIN2, GEMIN5, GEMIN6, GGA1, GGA2, GGA3, GGH, GIT2, GJA1, GLI1, GLMN, GLUL, GNA11, GNAI2, GNAS, GNB1, GNB2, GNB4, GNG2, GNG5, GNL3, GOLGA2, GOLGA5, GOLGB1, GORASP2, GPC1, GPI, GPRC5A, GPS2, GPX4, GRB2, GRPEL1, GSK3A, GSK3B, GSN, GSPT1, GSPT2, GSTA2, GSTA4, GSTO1, GSTP1, GTF2F1, GTF2I, GTF3C5, GTPBP4, GYS1, H1-0, H1-10, H1-2, H2AC4, H2AX, H2AZ1, H2BC12, H2BC21, H2BC26, H3C1, H3C14, H3C6, H4C1, HADHB, HARS1, HBB, HBP1, HDAC1, HDAC10, HDAC2, HDAC3, HDAC4, HDAC5, HDAC6, HDAC9, HDGF, HERC2, HERC3, HERPUD1, HFE, HGF, HGH1, HGS, HIF1A, HIF1AN, HINT1, HIP1, HIRA, HJURP, HLA-B, HMG20B, HMGA1, HMGA2, HMGN1, HNF4A, HNRNPA0, HNRNPA1, HNRNPA2B1, HNRNPA3, HNRNPAB, HNRNPC, HNRNPD, HNRNPDL, HNRNPF, HNRNPH1, HNRNPH2, HNRNPK, HNRNPL, HNRNPM, HNRNPR, HNRNPU, HNRNPUL1, HNRNPUL2, HOXB7, HP1BP3, HSD17B10, HSF1, HSP90AB1, HSP90B1, HSPA1A, HSPA1B, HSPA4, HSPA5, HSPA6, HSPA8, HSPA9, HSPB1, HSPB8, HSPBP1, HSPD1, HSPE1, HSPG2, HTRA2, HTT, HUS1, HUWE1, HYPK, IARS1, ICAM1, IER3, IFIT1, IFNAR1, IGBP1, IGF1R, IGF2BP2, IGF2BP3, IGFBP7, IK, IKBKB, IKBKE, IKBKG, IL32, ILF2, ILF3, IMMT, IMPDH1, IMPDH2, INCENP, ING1, INSIG2, INTS6, IQGAP1, IQSEC1, IRAK1, IRF1, IRF2, IRF7, IRF9, IRS2, IRS4, ISG15, ISY1, ITCH, ITGA3, ITGAV, ITGB5, IVNS1ABP, JAK1, JAK2, JDP2, JKAMP, JUN, JUNB, JUP, KANK2, KARS1, KAT2A, KAT2B, KAT5, KAT7, KCNE4, KCNQ1, KCTD13, KDELR1, KEAP1, KHSRP, KIAA0930, KIAA1549, KIF18A, KIF18B, KIF1C, KIF23, KIF5B, KLC1, KLC4, KLF2, KLF5, KLF6, KLHL21, KMT2A, KMT2D, KNSTRN, KPNA1, KPNA2, KPNA3, KPNA4, KPNA6, KPNA7, KPNB1, KRAS, KRT17, KRT18, KRT19, KRT20, KTN1, KXD1, KYNU, LAMP2, LAPTM4B, LARP1, LARP7, LARS1, LASP1, LBH, LCA5, LCOR, LDHA, LDHB, LDLR, LDOC1, LEO1, LGALS1, LGALS3, LGALS3BP, LGALS8, LIG1, LIG3, LIG4, LIMK1, LMAN1, LMNA, LMO2, LMTK2, LONP2, LONRF1, LPCAT1, LRPPRC, LRRC1, LSM2, LSM6, LUC7L2, LZTS2, MACF1, MACROD1, MAD1L1, MAD2L2, MAEL, MAF, MAFG, MAGED2, MAGEE1, MAGI1, MAGT1, MAP2, MAP2K1, MAP2K2, MAP2K7, MAP3K1, MAP3K10, MAP3K11, MAP3K2, MAP3K4, MAP3K5, MAP4, MAPK1, MAPK11, MAPK14, MAPK3, MAPK7, MAPK8, MAPK9, MAPKAPK2, MAPKAPK5, MAPRE1, MAPRE3, MARCKSL1, MARK2, MARK3, MARK4, MATR3, MAVS, MAX, MBD3, MBIP, MCCC1, MCCC2, MCL1, MCM2, MCM3, MCM4, MCM5, MCM7, MCM9, MCMBP, MDC1, MDH2, MDM2, MDM4, MECP2, MED12, MED31, MEF2D, MEN1, MEPCE, MET, METTL21A, MGRN1, MICAL1, MICOS10, MIF, MKI67, MKNK1, MKNK2, MLF2, MLH1, MLLT3, MLXIP, MME, MMGT1, MMP14, MMP3, MMS19, MORF4L1, MORF4L2, MPRIP, MRPL1, MRPL10, MRPL12, MRPL13, MRPL15, MRPL2, MRPL22, MRPL24, MRPL28, MRPL3, MRPL37, MRPL39, MRPL4, MRPL41, MRPL42, MRPL44, MRPL50, MRPL51, MRPL55, MRPL9, MRPS11, MRPS22, MRPS23, MRPS27, MRPS31, MRPS34, MRPS35, MRPS5, MRPS7, MRPS9, MSH2, MSH6, MSN, MST1R, MTA1, MTA2, MTF1, MTOR, MTUS2, MUC1, MVD, MVP, MX1, MYB, MYBBP1A, MYBL2, MYC, MYCBP, MYD88, MYH10, MYH9, MYL6, MYO6, NAA10, NAA15, NAA50, NAF1, NANS, NAP1L1, NAP1L4, NAV1, NCAPH, NCBP1, NCK1, NCK2, NCKAP1, NCOA1, NCOA4, NCOA6, NCOR1, NCOR2, NCSTN, NDRG1, NDRG2, NDUFA12, NDUFA2, NDUFA7, NDUFA9, NDUFAF1, NDUFB10, NDUFB11, NDUFB4, NDUFB7, NDUFB8, NDUFS2, NDUFS3, NDUFS4, NDUFS5, NDUFS6, NDUFV2, NDUFV3, NEDD1, NEDD4, NEDD4L, NELFB, NF1, NF2, NFE2L1, NFE2L2, NFKB1, NFKB2, NFKBIA, NFX1, NFYA, NFYB, NGLY1, NGRN, NHERF1, NHERF2, NHP2, NIFK, NIPSNAP3A, NKX2-1, NME1, NME7, NMI, NOLC1, NONO, NOP10, NOP2, NOP56, NOP58, NOTCH1, NPC2, NPHP1, NPLOC4, NPM1, NPM3, NQO1, NR1H3, NR2C1, NR3C1, NR4A1, NRIP1, NRP1, NSD1, NSFL1C, NSMCE2, NSUN2, NTRK1, NUB1, NUCLEOLIN, NUDC, NUDCD1, NUMB, NUP153, NUP50, NUP62, NUP93, NXF1, OAS3, OAZ1, OBSL1, OCRL, ODC1, OFD1, OGA, OPTN, ORC2, ORC3, ORC4, ORC6, OS9, OSBPL3, OTUD7B, OTULIN, P4HA2, P4HB, PA2G4, PAAF1, PABPC1, PABPC4, PACS1, PAF1, PAFAH1B1, PAG1, PAIP1, PAIP2, PAK1, PAK2, PAK4, PALB2, PALLD, PAN3, PARD3, PARD6A, PARD6B, PARK7, PARP1, PARP4, PARPBP, PAWR, PAX3, PAX8, PAXIP1, PCBP1, PCBP2, PCNA, PDCD4, PDCL, PDCL3, PDGFB, PDHA1, PDIA3, PDIA4, PDIA6, PDLIM5, PDPK1, PDS5A, PDS5B, PEA15, PEAK1, PEG10, PEX14, PEX5, PFDN1, PFDN2, PFDN4, PFDN5, PFDN6, PFKFB2, PFKM, PFKP, PFN1, PFN2, PGAM1, PGK1, PGM2, PHB1, PHB2, PHC2, PHF12, PHLDA1, PHLPP1, PHYH, PI4KB, PIAS1, PICALM, PIDD1, PIH1D1, PIK3C3, PIK3R1, PIK3R2, PINK1, PIP5K1C, PKM, PKN1, PKP3, PKP4, PLA2G4A, PLAA, PLCG1, PLCL2, PLD1, PLD2, PLEC, PLEKHG2, PLK1, PLRG1, PLXNB2, PML, PMS2, PNMA1, PNN, PNPLA2, PNPT1, POC1A, POLA1, POLB, POLD1, POLD2, POLD3, POLE3, POLH, POLI, POLR2A, POLR2B, POLR2E, POMP, POU2F1, POU5F1, PPARG, PPFIA1, PPFIBP1, PPIA, PPIB, PPID, PPM1A, PPM1B, PPP1CA, PPP1CB, PPP1CC, PPP1R10, PPP1R11, PPP1R12A, PPP1R12C, PPP1R13B, PPP1R13L, PPP1R15A, PPP1R37, PPP1R3B, PPP1R3D, PPP1R7, PPP1R8, PPP1R9A, PPP1R9B, PPP2CA, PPP2CB, PPP2R2C, PPP2R5B, PPP2R5C, PPP3CB, PPP3R1, PPP4C, PPP5C, PPT1, PRDX1, PRDX2, PRDX3, PRDX4, PRDX5, PRDX6, PRKAB2, PRKACA, PRKACB, PRKCB, PRKCD, PRKCI, PRKCSH, PRKD1, PRKDC, PRMT1, PRMT5, PRMT6, PRPF19, PRPF3, PRPF31, PRPF4, PRPF40A, PRPF6, PRPF8, PSEN1, PSENEN, PSIP1, PSMA1, PSMA2, PSMA3, PSMA4, PSMA5, PSMA6, PSMA7, PSMB1, PSMB10, PSMB2, PSMB3, PSMB4, PSMB6, PSMB7, PSMB8, PSMB9, PSMC1, PSMC2, PSMC3, PSMC4, PSMC5, PSMC6, PSMD1, PSMD10, PSMD11, PSMD12, PSMD13, PSMD14, PSMD2, PSMD3, PSMD4, PSMD5, PSMD6, PSMD7, PSMD8, PSMD9, PSME1, PSME3, PSME4, PSMG2, PSPC1, PTAFR, PTBP1, PTCD1, PTCD3, PTGES3, PTGS1, PTHLH, PTK2, PTK2B, PTMA, PTOV1, PTP4A2, PTPDC1, PTPN11, PTPN14, PTPN2, PTPN23, PTPN3, PTPN4, PTPRF, PTPRK, PTPRU, PTTG1, PUF60, PXN, RAB10, RAB11A, RAB11FIP2, RAB1A, RAB1B, RAB25, RAB2A, RAB5A, RAB5B, RAB7A, RAB9A, RABAC1, RABEP1, RABGGTB, RABIF, RACGAP1, RAD18, RAD21, RAD23A, RAD23B, RAD50, RAF1, RAI14, RALA, RALGDS, RALY, RANBP9, RAP1GDS1, RASSF1, RASSF2, RASSF5, RASSF8, RB1, RB1CC1, RBBP5, RBBP7, RBBP8, RBFOX2, RBM10, RBM14, RBM15, RBM3, RBM39, RBM41, RBM5, RBM8A, RBMX, RCC1, RCC2, RECQL, RELA, REM1, REPS1, REV1, RFC1, RFC2, RFC3, RFC4, RFC5, RGCC, RGS10, RHBDD1, RHEB, RHOA, RHOH, RHPN1, RIC8B, RIF1, RIGI, RIMS2, RING1, RMDN3, RNF111, RNF115, RNF126, RNF14, RNF146, RNF181, RNF187, RNF19A, RNF31, RNF4, RNF43, RNF7, RNF8, ROCK1, RPA1, RPA2, RPA3, RPAP3, RPL10, RPL10A, RPL10L, RPL11, RPL12, RPL13, RPL13A, RPL14, RPL17, RPL18, RPL18A, RPL19, RPL21, RPL23, RPL23A, RPL24, RPL26, RPL26L1, RPL27, RPL27A, RPL28, RPL29, RPL3, RPL30, RPL31, RPL32, RPL34, RPL35, RPL36, RPL37A, RPL4, RPL5, RPL6, RPL7, RPL8, RPL9, RPLP0, RPLP2, RPN1, RPN2, RPS10, RPS10-NUDT3, RPS11, RPS12, RPS13, RPS14, RPS15, RPS15A, RPS16, RPS17, RPS18, RPS20, RPS21, RPS23, RPS24, RPS25, RPS26, RPS27A, RPS28, RPS29, RPS3, RPS3A, RPS4X, RPS5, RPS6, RPS6KA1, RPS6KA3, RPS6KA6, RPS6KB2, RPS7, RPS9, RPSA, RPTOR, RRAD, RRAS, RRP1B, RRS1, RSL1D1, RTKN, RUNX1, RUSC2, RUVBL1, RUVBL2, RXRA, S100A1, S100A10, S100A11, S100A14, S100A16, S100A2, S100A6, S100A9, S100B, S100P, SACM1L, SAFB, SAMD4A, SAMD4B, SAMSN1, SART1, SART3, SCD, SCRIB, SDCBP, SDCBP2, SDHA, SEC61B, SEL1L, SELENBP1, SENP2, SENP3, SENP7, SERPINA1, SERPINB5, SERPINF1, SERPINH1, SERTAD2, SET, SETBP1, SETDB1, SF3A1, SF3A2, SF3A3, SF3B1, SF3B2, SF3B3, SF3B4, SF3B5, SF3B6, SFN, SFPQ, SFRP1, SGCA, SGK1, SGTA, SH2B3, SH2D4A, SH3BP4, SHANK2, SHC1, SHISA5, SHOC2, SIAH1, SIAH2, SIK2, SIK3, SIL1, SIMC1, SIN3B, SIRT1, SIRT3, SIRT6, SIRT7, SKP1, SKP2, SLBP, SLC12A2, SLC16A1, SLC1A1, SLC1A5, SLC25A5, SLC9A1, SLC9A3, SLIT2, SLX4, SLX4IP, SMAD1, SMAD2, SMAD3, SMAD7, SMARCA4, SMARCA5, SMARCAD1, SMARCB1, SMARCC1, SMARCD1, SMC1A, SMC3, SMC4, SMN1, SMN2, SMS, SMURF1, SMURF2, SMYD3, SNAI1, SNCAIP, SNIP1, SNRNP200, SNRNP40, SNRNP70, SNRPA1, SNRPB, SNRPC, SNRPD1, SNRPD2, SNRPD3, SNRPG, SNW1, SOCS1, SOD1, SON, SORBS1, SORD, SOX4, SOX9, SP1, SP100, SPAG1, SPEN, SPIN1, SPP1, SPRED1, SPTAN1, SPTBN1, SQSTM1, SRC, SREK1, SRI, SRPK1, SRPK2, SRRM1, SRRM2, SRSF1, SRSF2, SRSF3, SRSF9, SS18L1, SSB, SSH1, SSR3, SSR4, SSRP1, SSU72, ST13, STAG1, STAG2, STAM, STAMBP, STAMBPL1, STARD10, STARD13, STAT1, STAT2, STAT3, STAT6, STAU1, STING1, STIP1, STK11, STK33, STMN1, STOM, STOML2, STON2, STRAP, STRN, STRN3, STT3B, STUB1, SUCO, SUGP2, SUMO1, SUMO2, SUPT16H, SURF2, SURF4, SUZ12, SVIL, SVIP, SYNC, SYNCRIP, SYNE2, SYNJ1, SYVN1, SZRD1, TAF1, TAF10, TAF1A, TAF9, TAF9B, TAP1, TAP2, TAPBP, TARDBP, TARS2, TASOR2, TBL1X, TBP, TBPL2, TBX2, TCF3, TCF4, TCF7L2, TCP1, TCP11L2, TDG, TDP2, TERF2, TERF2IP, TES, TFAP2A, TFAP4, TFRC, TGFBR1, THAP7, THOC1, THOC2, THOC3, THOC6, THOC7, THUMPD3, TIAM1, TIFA, TIMM44, TIMP2, TJP1, TJP2, TK1, TKT, TLE1, TLN1, TMED10, TMED2, TMED3, TMED4, TMED9, TMEM109, TMEM258, TMPO, TNC, TNFAIP3, TNFRSF1A, TNFRSF1B, TNFRSF21, TNIP1, TNK2, TNRC6A, TOB1, TOM1, TOM1L1, TOMM20, TOMM22, TOMM34, TOMM40, TONSL, TOP1, TOP2A, TOR1A, TOX4, TP53, TP53BP1, TP53BP2, TP63, TP73, TPI1, TPM1, TPM2, TPM3, TPM4, TPR, TPRN, TPT1, TRA2B, TRADD, TRAF2, TRAF3IP2, TRAF4, TRAF6, TRAIP, TRAM1, TRAP1, TRAPPC1, TRAPPC12, TRAPPC2, TRAPPC2L, TRAPPC3, TREX1, TRIB3, TRIM15, TRIM21, TRIM23, TRIM25, TRIM27, TRIM28, TRIM29, TRIM32, TRIM33, TRIM35, TRIM5, TRIM8, TRIO, TRIP10, TRIP12, TRIP4, TRMT112, TROAP, TRPC1, TRPC4AP, TRPS1, TSC1, TSC22D3, TSG101, TSN, TSR1, TSSC4, TTC4, TTC9C, TUBA1A, TUBA1B, TUBA1C, TUBA4A, TUBB, TUBB4B, TUBB6, TUBG1, TUFM, TXN, TXNDC9, TXNIP, TXNL1, TXNRD1, TXNRD2, U2AF1, U2AF2, UBA1, UBA5, UBA52, UBA7, UBB, UBC, UBE2C, UBE2D1, UBE2D2, UBE2D3, UBE2E1, UBE2E2, UBE2E3, UBE2G2, UBE2I, UBE2K, UBE2L3, UBE2L6, UBE2N, UBE2W, UBE3A, UBE3C, UBE4B, UBL4A, UBLCP1, UBQLN1, UBQLN2, UBQLN4, UBR4, UBTD2, UBXN1, UBXN10, UBXN2A, UBXN2B, UBXN4, UBXN6, UBXN7, UBXN8, UCHL5, UFC1, UFM1, UHRF1, UIMC1, UMPS, UNC45A, UNC93B1, UNG, UPF1, UPF3A, UQCRB, UQCRC2, UQCRFS1, UQCRH, UQCRQ, URI1, USP1, USP10, USP13, USP14, USP2, USP20, USP22, USP25, USP28, USP33, USP37, USP5, USP50, USP7, USP8, USP9X, UXT, VAPA, VAPB, VARS1, VASP, VBP1, VCAN, VCL, VCP, VCPKMT, VDAC1, VDAC2, VEGFA, VIM, VMA22, VPS11, VPS4A, VSTM2L, WAC, WARS1, WASL, WBP11, WDR1, WDR12, WDR26, WDR36, WDR83, WNK1, WRN, WWOX, WWP1, WWTR1, XIAP, XPC, XPNPEP3, XPO1, XRCC1, XRCC4, XRCC5, XRCC6, XRN2, YAE1, YAP1, YBX1, YES1, YJU2, YOD1, YWHAB, YWHAE, YWHAG, YWHAH, YWHAQ, YWHAZ, YY1, ZBTB1, ZBTB17, ZBTB33, ZC3HAV1, ZCCHC12, ZCCHC17, ZDHHC17, ZFAND2B, ZFP36, ZFP36L1, ZFR, ZFYVE16, ZFYVE9, ZMYM2, ZNF10, ZNF197, ZNF274, ZNF326, ZNF350, ZNF354A, ZNF382, ZNF622, ZNF668, ZNF689, ZNRD2, ZNRF1, ZNRF2

Column: 41598_2020_60127_MOESM2_ESM.xlsx-Supplementary_Table_S5-Cancer_predisposition_genes
Caption: Supplementary Information 2
Genes (13): BLM, BMPR1A, CDC73, CDH1, CDK4, CHEK2, FANCC, FANCD2, FLCN, PALB2, PMS2, WRN, XPC

Column: 41598_2020_60127_MOESM2_ESM.xlsx-Supplementary_Table_S5-Driver_genes_affected_by_amplification_or_homozygous_deletion
Caption: Supplementary Information 2
Genes (6): CCND1, MDM2, MDM4, MYC, NKX2-1, SKP2

Column: 41598_2020_60127_MOESM2_ESM.xlsx-Supplementary_Table_S5-Driver_genes_affected_by_subtle_mutations
Caption: Supplementary Information 2
Genes (70): ABL1, ACVR1B, AKT1, ALK, APC, AR, ATM, AXIN1, B2M, BAP1, BCL2, BRAF, BRCA1, BRCA2, CARD11, CASP8, CBL, CDC73, CDH1, CDKN2A, CEBPA, CREBBP, CTNNB1, CYLD, DAXX, DNMT1, DNMT3A, EP300, ERBB2, EZH2, FBXW7, GNA11, GNAS, JAK1, JAK2, KRAS, MAP2K1, MAP3K1, MED12, MEN1, MET, MLH1, MSH2, MSH6, MYD88, NCOR1, NF1, NF2, NFE2L2, NOTCH1, NPM1, PIK3R1, PTPN11, RB1, RNF43, RUNX1, SETBP1, SF3B1, SMAD2, SMARCA4, SMARCB1, SOCS1, SOX9, SRSF2, STAG2, STK11, TNFAIP3, TP53, TSC1, U2AF1
